Source: Rummagene, which extracts columns of genes from supplementary tables. Genes are given as human symbols even where the study used another organism, and not in the table's order.

Genes (50): ABAT, ABCC6, ACOX1, ACSM2A, ACSM2B, ALDH6A1, ANGPTL3, BAAT, BAIAP3, BDH1, CES2, CFHR2, CHAD, CPB2, CYB5A, CYP4A11, CYP4F11, CYP4F3, DCAF11, DCAF8, DHTKD1, DIAPH1, DMGDH, F11, F12, F13B, F5, GJB1, GLYCTK, HAO1, HNF4A, ITIH4, KLF15, LDHD, MAT1A, NR1I3, PCK2, PEX19, PIGV, PIPOX, PLG, PPARA, RORC, SARDH, SEC16B, SELENBP1, SEPSECS, SERPINC1, TFR2, TTC38
Column: Table2.XLSX-Sheet1-Table_S2_Top_50_genes_negtively_correlated_with_CDK2AP1_in_LIHC
Caption: Click here for additional data file

Genes (47): ARPC3, ATP1B3, CERCAM, CMTM3, CNPY4, COL8A2, CTBP2, DBN1, DNAJC18, ELF4, FBLIM1, FSCN1, GLIPR2, GPR161, GPX8, HDAC7, IMPDH1, KCTD10, KIF3C, KMT5A, LIMS3, MAP3K12, MTHFD2, ORAI2, PDE7A, PHLDB1, PKM, PLAUR, PLXDC1, PLXNA1, PRELID3A, RAP1B, RELT, RILPL1, S100A11, SERPINH1, TMEM132A, TMEM158, TMEM165, TMEM51, TMSB15B, TPM4, TUBA1A, TWIST1, UBE2N, VASP, XXYLT1
Column: Table1.XLSX-Sheet1-Table_S1_Top_50_genes_positively_correlated_with_CDK2AP1_in_LIHC
Caption: Click here for additional data file

Paper: PMC9465009
